Source: Rummagene, which extracts columns of genes from supplementary tables. Genes are given as human symbols even where the study used another organism, and not in the table's order.

Genes (20): AKR1D1 AURKAIP1 CALB2 DHX37 FICD FNIP2 FOXO4 HCST HNRNPUL2 MEI1 MRPS16 MT1G PBX2 RNF113A SLC39A3 STARD5 TIMM17B UBE2B USP48 ZNF264
Column: main.nxml--Covariate
Caption: Our elastic net regression model utilized 73 gene expression values (**Table 2**)  Elastic Net covariatesWDR23CBX5XRCC5EIF2ANOL7FMO2C6ORF27MEF2ACSE1LSNORD57HSPA9AQP12BTMEM183ATAOK1C14ORF68CREBBPSFRS2MBNL3YARS2CLN6RBAKKCTD7LOC729402IRX6

Genes (21): CLK1 DTX3L GNL2 GSDMA GTF2A1 HSPH1 NR2C2 NSA2 PEDS1-UBE2V1 PPP3CB PUM3 SEC31A SLC46A3 SMAP1 SPATA13 TP53RK U2SURP UBE2D3 XCR1 ZKSCAN1 ZRANB2
Column: main.nxml--Covariate_1

Genes (20): AQP12B CBX5 CLN6 CREBBP CSE1L DCAF11 EIF2A FMO2 HSPA9 IRX6 KCTD7 MBNL3 MEF2A NOL7 RBAK SRSF2 TAOK1 TMEM183A XRCC5 YARS2
Column: main.nxml--Covariate_2

Paper: PMC6607084
